Paper: PMC12174038
Gene lists read by software from the paper's tables and supplementary files (Rummagene). Names were converted to human gene symbols, whatever the organism studied; row order is not kept.

Column: 12672_2025_2962_MOESM1_ESM.xlsx-Sheet1-LTF
Genes (55): ENPP4, EZH2, AHCY, COL18A1, ANXA4, TF, ALDH1A1, LGALS3BP, CORO1A, PCNA, HSPD1, CP, CD14, PFN2, NT5E, C3, MIF, DSC2, BASP1, ITGAV, ANXA3, TGFBR3, BST2, CLU, CIB1, LGALS3, PROM1, LCN2, MYC, OLFM4, DSP, FN1, PAICS, VCAM1, CCT6A, IL1B, MYO1D, PIP, S100A8, SMPD3, PLD3, PIGR, GNG7, UBL3, IDH1, IFNG, TMC5, NME1, LAMC1, KRT13, CCL2, RAN, THY1, ANXA11, APOE
